Paper: PMC7968655
Source: Rummagene, which extracts columns of genes from supplementary tables. Genes are given as human symbols even where the study used another organism, and not in the table's order.

Column: pone.0247192.s001.xlsx-Table_Results_csv-ID
Caption: (XLSX)  Click here for additional data file
Genes (7): C12orf57, C2, C3, C4A, C7, C9, SUPT20H
